Paper: PMC11161174
Source: Rummagene, which extracts columns of genes from supplementary tables. Genes are given as human symbols even where the study used another organism, and not in the table's order.

Column: elife-93908-fig1-data1.xlsx-Figure_1A-Unnamed_0; elife-93908-fig1-data1.xlsx-Figure_1E-Unnamed_29
Genes (5): ARHGEF15 C5 F5 GPANK1 MAB21L3
